Paper: PMC7988065
Source: Rummagene, which extracts columns of genes from supplementary tables. Genes are given as human symbols even where the study used another organism, and not in the table's order.

Column: 41467_2021_22124_MOESM4_ESM.xlsx-Figure_3-Unnamed_9; 41467_2021_22124_MOESM4_ESM.xlsx-Figure_3-Unnamed_20
Genes (8): F8 F10 ATP5PF F3 F2 F9 F5 F7

Column: 41467_2021_22124_MOESM4_ESM.xlsx-Sup_Fig_S2-Unnamed_14
Genes (10): F9 F2 F3 F8 F11 ATP5PF F12 F10 F7 F5
